Paper: PMC10834948
Source: Rummagene, which extracts columns of genes from supplementary tables. Genes are given as human symbols even where the study used another organism, and not in the table's order.

Column: 41467_2024_45183_MOESM4_ESM.xlsx-Chromatin_HU_vs_NT-Geneid
Genes (198): CA2 H2AC20 TTC9 PROM2 RND1 FAM81A PRODH CLVS1 CCNI2 IGF2 VXN GBX1 INCA1 BCL6B H2BC26 OLFM1 EDN1 RHBDL3 H2BC14 ENDOU GPRIN2 CAVIN3 DEPP1 HMOX1 HMCN2 H4C8 LYPD3 S1PR5 KAZALD1 DUSP5 ABCG1 MYO1H CFAP100 FAM111B NR4A3 WNT9A KCNK12 MYLK2 H3C10 IRX3 H2BC12 PER1 KIF20A FNDC10 C2orf72 PSMB9 TMEM171 H2AC13 ITPKC PPP1R3E ZBTB8B BHLHE40 PCOLCE2 CYP2E1 TNNT2 ACMSD KISS1R SLC46A3 H2AC4 MYB UCP2 PLSCR4 RHOV TCF19 C17orf100 PDCD1 TMEM37 SMIM10L2B TMEM190 SNAP25 H2AC14 ADRA2B LOC102724428 LRRN4CL TUFT1 RFLNB WFDC1 C3orf80 CENPE H4C2 KBTBD12 HMMR SLC14A1 DLL4 TTPA GJB5 ZNF792 RGS16 SRF C1QTNF7 KCNK13 ZNF165 H4C3 LITAFD PIF1 PYDC1 H3C12 TNFRSF10C DLGAP5 LYPD5 H1-6 DRAXIN RAB3A H4C5 H1-4 H2BC18 H2BC11 THBS1 H3C1 GATA6 MYO16 GJB2 CABP1 CDKN2C TRABD2B NUDT8 NRG2 CDKN1C H4C4 HHEX H2BC7 DHRS2 H2BC17 CSRNP1 GLYAT CCR9 SLIT1 CEBPA IL22RA1 WNT7B INKA1 WEE1 HES6 AK9 CHSY3 POGLUT3 H2AC25 CAMK1G GAS2L3 PBOV1 TULP1 H1-2 PSRC1 CYP4F12 H3C13 RBP7 GBP3 NTN3 DNAH12 RASGEF1C PRRG4 WDR64 ALKAL2 KLHDC7A MISP3 NR4A2 RPP25 ZBTB32 KCTD12 ACE ARL5B SOCS1 RBBP8NL PALM3 POU5F1 ZNF785 ACSL6 AURKA HES1 PLXNA4 TLR3 BRME1 DIO3 ATF7IP H2AC6 H2BC4 STAT4 INHBB CENPF PLK1 SPHK1 CCNE2 SPDEF GPR137C DDIT4L SGO2 IGF2BP1 CCNB1 ADORA1 H2AC12 NPNT ECM1 WNT11 SMIM45 ASPM H2BC13 ART5 CHD9NB

Column: 41467_2024_45183_MOESM4_ESM.xlsx-Chromatin_HU_vs_NT-Gene_name
Genes (196): CA2 BHLHE40 CAVIN3 H3C1 OLFM1 C2orf72 PER1 PLXNA4 INCA1 IGF2 ZNF792 CDKN2C GAS2L3 DNAH12 RBBP8NL HES1 CHSY3 SLIT1 PROM2 NR4A2 BRME1 RHBDL3 TNFRSF10C CYP2E1 EDN1 DRAXIN H2BC4 DUSP5 ARL5B PPP1R3E H3C12 SNAP25 DIO3 TMEM190 CLVS1 PSMB9 S1PR5 H3C13 CCNE2 HMMR C1QTNF7 SMIM10L2B H2AC25 CFAP100 MYO1H BCL6B NR4A3 LYPD3 RASGEF1C NRG2 INKA1 POGLUT3 THBS1 FNDC10 TCF19 TTPA PBOV1 ALKAL2 TNNT2 GPRIN2 GATA6 H1-4 SOCS1 H2AC6 PIF1 CEBPA DDIT4L ABCG1 SPHK1 H4C3 ITPKC H4C8 SRF ACMSD RGS16 MISP3 KCTD12 HMOX1 HES6 TLR3 INHBB POU5F1 H2BC18 SLC14A1 GBX1 PRODH VXN ENDOU DLL4 RFLNB TTC9 H2BC13 CSRNP1 CCNB1 AURKA KAZALD1 CENPE PLK1 ECM1 WDR64 NUDT8 ACE RAB3A GJB5 CENPF MYLK2 H2BC11 H2AC12 NTN3 TMEM37 STAT4 GPR137C RBP7 MYB CAMK1G UCP2 WNT7B ACSL6 H4C2 H2AC14 H3C10 CCNI2 KLHDC7A PYDC1 CCR9 IL22RA1 AK9 PCOLCE2 H4C5 MYO16 DEPP1 WNT9A LRRN4CL WFDC1 H2BC26 H2BC17 H2AC20 WNT11 KIF20A CDKN1C C3orf80 ZBTB32 TMEM171 GBP3 DHRS2 HMCN2 GLYAT H2BC7 CYP4F12 KCNK13 H1-6 DLGAP5 ART5 LITAFD HHEX ZNF165 SGO2 ZBTB8B KBTBD12 PLSCR4 NPNT PDCD1 FAM111B ADORA1 CABP1 H2BC14 TUFT1 IGF2BP1 KISS1R H2AC13 C17orf100 RND1 SLC46A3 PALM3 PRRG4 IRX3 H2BC12 H2AC4 RHOV SPDEF H4C4 TULP1 ASPM FAM81A LYPD5 GJB2 WEE1 ZNF785 SMIM45 RPP25 PSRC1 TRABD2B ADRA2B ATF7IP KCNK12 H1-2

Column: 41467_2024_45183_MOESM5_ESM.xlsx-Mass_Spec_lncREST_pulldown-Gene_Symbol
Genes (375): PSMA5 PTBP1 TUBA4A EFTUD2 SSR4 RPS17 DDX3Y ANXA1 HNRNPH3 TCEA1 WHR1 BTF3 SHMT2 RPL14 HSPB1 GART EIF2S1 RAP1A FAM133B DDX3X APMAP AHNAK PTRH2 RPL23A RNH1 PPIA PIP IARS1 PARK7 EPPK1 FLNA PPIB CORO1B NDUFA10 ENO3 EZR BUB3 CSTB MDH2 RPL10 EEF1A2 NUCLEOLIN PLEC PAK1IP1 DHX30 AZGP1 TCOF1 ACTN4 CORO1C GTPBP4 TRIM28 PRDX4 ANXA2 ATP5PO ATP1A1 RPS3A TUFM TXN PAICS HNRNPA3 PCNA ASPM DDX21 HSPE1 PRDX6 C1QBP NPM1 HSPD1 PGK1 RPL12 ILF2 VDAC2 GSTP1 ACTA2 LASP1 RPN2 CFL1 F13A1 DPPA4 CDSN PKM RPL13 SRRM2 ACSL3 ANXA5 TUBB YWHAZ RAB10 SND1 ALOXE3 CCT4 MYL6 UQCRC1 SLC25A6 PRH1 SLC25A3 ACAT1 LYZ DYNC1H1 WDR1 YBX3 SERPINH1 XRCC6 PNN SRRM1 ATP2A2 RCC1 RAB1A ITPR3 CCT2 ACTG1 RPL5 MYOF BMS1 RRBP1 CAV1 PGAM1 PABPC1 TPI1 HNRNPA1L2 TARDBP RPS6 RPL18 PSMC2 RPL27A GOT1 ATP5F1A VIM ILF3 ATP5MF ATP6V1B2 ZCCHC17 HNRNPR RPLP1 IDH3A LDHB PRB2 DHX9 C10orf95 HNRNPA0 RPS8 EDF1 RPS2 MTAP DDX39A DST HNRNPD CASP12 DAP SSRP1 NAT16 PRDX1 SSBP1 ASPRV1 PWP2 SEMG1 PRSS2 MCM7 CAV2 ENDOD1 PC HAL GP2 RPS23 PDCD11 HNRNPA2B1 SRSF7 DDX17 HSPA1B CKB AIMP2 MDH1 KPNB1 PITPNM3 RPL15 HSPA1L RPL19 ALDOA RP9 BLMH PHB1 TM9SF4 TUBB4B CAD EIF4A2 CLIC1 TMPO GDI1 MCCC1 YWHAE RACK1 RPL9 P4HB HNRNPK MATR3 HSP90AB1 CCT8 RPA1 PFN1 RPL22 HNRNPH2 MID1IP1 TPM2 ASIC1 ATIC MKI67 RPS14 RPL21 PRDX2 EIF3C TMCC3 KHSRP RPS15 MSN MYADM COPA RPN1 CHD3 RPL11 EIF6 TLE3 GAPDH MCM5 MCCC2 RPS27 RPL7A SNRPE RPL4 SBSN SRP68 SPTAN1 PDP1 DNAJA2 VCP IMPDH2 OAT MYH9 PRPF8 TOP1 PCCB AHSA1 GGCT RSL1D1 SERBP1 SLC25A5 TOMM22 RAB7A PRPF19 TAGLN2 AP2M1 EEF1G CALR EPRS1 BOP1 RPL24 TOMM40 ARF3 HSP90AA1 ALOX12B RPL29 ZNF592 RPS3 GPI LIN7C CANX FASN ARL6IP4 ACOT9 EEF2 ARHGDIA RPL6 FABP5 PDIA3 SRSF2 RPS24 DHX15 WDR36 SLC3A2 TMEM259 LBR RBM39 RPL3 FEN1 RNPS1 NUBP2 HSPA8 CHEK1 RPS21 CLTC GANAB MANF HSPA9 EIF3A TMEM263 EIF5A CCT5 RPS4X CAPN10 TOM1 ATP5F1B ACACA HNRNPC CDC42 CAPN2 FN1 ADAR RPS15A ABCA6 RPL27 HSPA2 HACD3 FLNB RPS7 CAP1 MRPL2 PHGDH RPL37A RPL7 HSD17B4 RPS16 HSPA4 UBA1 DDB1 DDX5 LONP1 HNRNPM RAB8A EEF1A1 CEPT1 CAT TKT ATP2A1 CROCC TCP1 TUBA1C RPSA APEX1 RBBP6 RAN HNRNPF VDAC1 EIF4A3 ACACB FSCN1 VAT1 SYNCRIP PA2G4 LRPPRC PSMA2 HNRNPCL2 CCT6A POF1B LDHA PARP1 LMNA ACOT7 PREP XRCC5 EIF2S3B HNRNPU RPS5 TUBB2B PCBP1 HNRNPL HNRNPH1 HSP90B1 PSMA6 PCCA AGL ENO1 CCT7 PRPF40A HSPA5 FAU UBA52
